Paper: PMC6353788
Source: Rummagene, which extracts columns of genes from supplementary tables. Genes are given as human symbols even where the study used another organism, and not in the table's order.

Column: fnins-13-00002.nxml--Gene; Table_4.XLSX-TableS4B-Unnamed_1; Table_4.XLSX-TableS4B-Unnamed_9
Caption: the mouse “yellow” module had 17 genes in common (Figure 5A and Supplementary Table S**3**)  Overview of top 10 hub genes in mouse “yellow” moduleC4BC4ACTSSLGALS3BPAPODC1QCTREM2C1QBMPEG1C1QA
Genes (10): LGALS3BP, CTSS, APOD, C4B, C1QA, C1QB, C4A, TREM2, C1QC, MPEG1

Column: Table_4.XLSX-TableS4A-Unnamed_1; Table_4.XLSX-TableS4A-Unnamed_11
Caption: hub genes in human or mouse (Tables 2, 3 and detailed: Supplementary Tables S3, **S4**)  Click here for additional data file
Genes (10): ITGB2, LST1, FCER1G, TBXAS1, SLC7A7, TYROBP, MYO1F, CYBA, RNASET2, PTPRC

Column: Table_3.XLSX-TableS3B-TableS3B_Comparison_of_Human_Aging_and_Disease_WGCNA_modules_with_Mouse_Aging_WGCNA_modules_overlapping_genes_between_human_black_and_mouse_yellow_modules; Table_1.XLSX-TableS1B-TableS1B_Comparison_of_Human_Aging_and_Disease_WGCNA_modules_with_cell_type_signature_genes_overlapping_genes_between_human_black_and_cell_type_specific_genes
Caption: This module also demonstrated a highly significant hypergeometric enrichment (p = 8e-16; Supplementary Table **S3**)  Click here for additional data file
Genes (113): HAVCR2, THEMIS2, SLC15A3, ADAM28, SLA, UNC93B1, FCGRT, PILRA, HLA-DMA, HLA-DRB3, RGS18, MAF, FPR1, FOLR2, LYN, GIMAP6, VAMP8, C1QA, PLCB2, FCGR3A, SUSD3, TIPE2, MAN2B1, PTPRC, CD68, CD4, ABI3, CMKLR1, FXYD5, MYO1F, LY86, PALD1, WDFY4, CX3CR1, ADORA3, INPP5D, ENTPD1, TYROBP, MFSD1, MFNG, HLA-DRB4, IL13RA1, STAB1, SLC2A9, FCER1G, RAC2, DOK1, HLA-DPA1, PTPN18, MYO7A, CTSC, DEF6, TBXAS1, CD33, TAL1, FLI1, SLC2A5, LCP1, RCSD1, C3, TRAF3IP3, TGFBI, SOAT1, GIMAP4, PRAM1, KCNQ1, SH3TC1, RNASET2, EBI3, RAB32, FYB1, LST1, GIMAP8, CYBB, CD300A, CCR5, DOCK11, VAV1, LAT2, TLR2, KYNU, IFI30, CMTM7, GMFG, LHFPL2, CAPG, HLA-DMB, CYBA, IL10RA, TREM2, B3GNT5, CD302, AIF1, ARHGAP4, SLC7A7, RPS6KA1, ST6GAL1, ITGB2, CD14, KCTD12, RGS10, PLCG2, C1orf162, SLCO2B1, TLR7, RHBDF2, ZMYND15, COL8A2, SYK, GRN, GPSM3, CYFIP1, DOCK8

Column: Table_3.XLSX-TableS3B-Unnamed_1; Table_2.XLSX-TableS2B-TableS2B_Comparison_of_Mouse_Aging_WGCNA_modules_with_cell_type_signature_genes_overlapping_genes_between_mouse_yellow_and_cell_type_specific_genes
Caption: This module also demonstrated a highly significant hypergeometric enrichment (p = 8e-16; Supplementary Table **S3**)  Click here for additional data file
Genes (145): SFI1, IFI27L2, TFCP2L1, GPNMB, VWA5A, XAF1, SULT1C3, CCL8, C4B, EIF2AK2, MTHFD1L, CAPG, TRIM14, TREM2, PROS1, LAIR1, CMKLR1, IP6K3, C3, PYHIN1, NFAM1, CD22, ARHGAP45, FCGR2A, C1QA, CD300C, IFITM1, IFIT2, TAP1, CYBB, OAS1, IFI16, C4A, CYP2E1, ANXA5, C1QC, DBP, S100A6, EYA4, LY86, HLA-DOB, PROM2, RNASE4, IRF7, SVEP1, LAPTM5, IFIT1B, DDX60, MS4A7, APBB1IP, C3AR1, SLC15A3, CD84, TMEM119, CTSZ, IFIH1, IFITM3, VIM, BDKRB2, ASPG, NAALAD2, CD86, MMP12, FCGR2B, NPC2, ZC3HAV1, MAN2B1, ST14, OAS2, MLPH, SLC11A1, SAMD9L, RSAD2, BHLHE41, PIK3CG, PLCG2, IFITM2, B3GALT5, MSN, FCGR2C, SLC14A1, SKAP2, SLAMF9, TRIM25, LBH, CSF1, TYROBP, ITGAM, CTSS, RTP4, DOCK2, UBA7, RIGI, C1QB, BST2, LGALS3BP, OSMR, FCER1G, STAT2, SHKBP1, PARP3, ANXA3, CX3CR1, PARP14, COX8C, IRF9, CSF3R, PLEK, MYO1F, TAP2, APOD, FERMT3, ERICH5, FLNC, USP18, UPK1B, LSP1, STAT1, KLK6, SULT1C2, MX1, CLEC7A, ITGB2, LAG3, ISG15, PTPRC, UNC93B1, HPGDS, PLD4, CD52, CD48, PTPN6, SELPLG, PARP12, CXCL16, MPEG1, CST7, PLEKHH2, MVP, ITGAX, APOE, IRGM, IKZF1, IFIT3, CD37

Column: Table_3.XLSX-TableS3B-Unnamed_2
Caption: This module also demonstrated a highly significant hypergeometric enrichment (p = 8e-16; Supplementary Table **S3**)  Click here for additional data file
Genes (17): PTPRC, C3, UNC93B1, PLCG2, LY86, C1QA, CYBB, MYO1F, MAN2B1, CMKLR1, SLC15A3, TYROBP, CX3CR1, CAPG, TREM2, FCER1G, ITGB2

Column: Table_2.XLSX-TableS2B-Unnamed_1; Table_1.XLSX-TableS1B-Unnamed_1
Caption: microglial genes, this time in the mouse “yellow” module (p = 2.28e-37; Supplementary Table **S2**)  Click here for additional data file
Genes (1142): CYSLTR1, ZBTB32, ITGB2, DGLUCY, TNF, TSPAN32, FHAD1, CELA1, SHMT1, CRYZ, ARHGAP25, GGT5, WDSUB1, PHF11, ARHGEF6, ARRDC2, MCEMP1, SEMA4D, LTF, NRROS, POU2F2, TANK, GBGT1, GCN1, PCNX2, IL4I1, BIN2, ITPRIPL1, PTGR2, CFLAR, ABCA9, ZGLP1, DENND4B, CCL3L1, TLR1, PLAU, NTPCR, HRH2, NIPAL3, SLCO2B1, GPR65, TRIM47, CHEK2, APOBEC2, SIGLEC10, DISC1, PITPNM3, PTGES, TGM1, MYO1F, GOLM1, SBNO2, PSAP, SLC45A3, AATF, RBM19, SCFD2, APOC2, C1QB, CAMP, BID, ARHGDIB, C20orf144, TOR3A, LILRA4, SLC5A10, ZYX, NFATC2, SEMA3F, PLCB2, CNDP2, TNFAIP2, CD79A, SNX8, TRIM44, GSG1, IFT140, MS4A4A, ASPH, CTBP1, PDZK1IP1, MYO18B, ST6GALNAC4, CD19, CAPN1, TMEM185B, DPAGT1, TNFRSF17, PSG8, CDH23, JAK3, CCR6, ELF4, BMF, LYL1, HP, SUCO, ASB2, MBNL1, HSPA1A, ABL1, ZNF496, IL7R, RNF145, SELPLG, CCL24, GRAMD1B, P2RY6, ABCC3, PPP5C, ZNF292, SH3BP1, S1PR4, CLEC4A, RNASE10, LRCH4, TLR6, PIP5K1A, C2CD3, GABRD, CCR5, BATF, ITGB5, TAOK2, DHRS3, ANKHD1, CD22, TRAK1, AVPR2, SLFN12, CIROZ, MYO1G, RNASE12, IFI27L2, HEXB, AP1G2, MOB3C, TRPM2, CEP89, HVCN1, LY6D, CYTIP, GAL3ST1, QPRT, TMEM120B, AMN1, APOBEC1, CGAS, ABHD12, TAL1, TAF1C, PIGN, CSF1, MYADML2, APOBEC3H, SLFN12L, ZC4H2, SPP1, P2RX1, DNAJB13, CD3D, RAB17, DNAJC25-GNG10, CMTM3, ZNF467, LPCAT2, AMPH, SH3TC1, ENTPD5, TFCP2, MED12L, CALHM2, FNDC7, SPHK1, IRF5, ARHGAP27, CCR7, CPN1, IL21R, NFAM1, CD163, IL10, CD7, PDCD1, TMCC3, C1QA, EGR2, BRD2, TRPM4, NRGN, RHOH, GPSM3, ADAP2, KCTD9, PER1, STK11, TPBGL, CD4, NDUFC2-KCTD14, C5AR1, PFKFB4, TERF2, NCF1, GFM2, SQOR, UGT1A6, LGMN, STING1, TMBIM4, SNX10, KDM4C, TTC4, EBI3, FLNA, CCL23, CLCF1, POU2F1, VRK1, SLC43A1, STK11IP, ARHGAP4, PTPN6, LAT2, NUDT1, PRPF3, CDKN1A, MYBPC3, CHST12, TYROBP, PLD4, ADORA3, ISYNA1, GP9, DHX34, SACK1G, WDR81, CRYBB1, LBX2, CTSB, CEBPA, ARHGEF40, ICOS, RNF19B, TNFAIP3, BCOR, ZFP36, RPS21, AOAH, NDUFC2, IL40, LRRC75A, CMTM7, SIGLEC1, TMEM156, SLC35H1, SLC43A2, NEURL3, CYP4F3, RAMP3, FGD3, BATF3, SH2D6, CYFIP1, SLC25A5, IFITM10, PLBD1, SUSD1, EEF2K, SASH3, VAV1, DAPP1, IL4R, CARD11, SYNGR2, KAT14, CSNK1D, GTF2IRD2B, TMEM221, FGR, HAUS3, SPNS3, ACP5, CD14, ARNT2, TNNI2, VPS53, TWF2, PSMB9, PSG6, CTSE, GNA15, HCLS1, P2RX7, C3, NFKBIZ, LYN, ARID3A, CLEC6A, SLAMF6, CLEC4E, NKG7, LY6E, HIF3A, NXF1, PLEKHM2, MAN2B2, DOT1L, TNFRSF13B, SIGLEC7, RGS14, HCK, THOC6, NME6, FCGR2B, COTL1, PBXIP1, HLA-DOA, PLA2G4A, CD300LF, NRAP, PSG9, WDR83, PPCDC, PBX3, LIMD2, HFE, AP5S1, CD5, ANKHD1-EIF4EBP3, MRC1, RNASE2, TMEM119, RCBTB2, SERPINF1, NCF2, MAP3K8, DUSP2, AMZ1, CEP250, CBL, ZNF827, UGT1A8, NUDT9, FCER1G, RTN4RL1, PLRG1, ATP6V1A, ST14, BCL2A1, HSPB3, LY86, PIK3CD, GNGT2, TMC8, DAGLB, RNASE4, DOK2, NOCT, FBXO3, CRYBA4, NCKIPSD, TREM2, PARP10, NUAK2, CD37, TBC1D17, MTR, PNPLA7, SPN, ATP2A3, P2RY13, RAB20, LYVE1, SLAMF8, ADAM8, SLC68A1, CD200R1, FRMD4A, ZNF426, TSPAN33, RGS19, CTC1, TLE3, SLC16A10, RAC2, TCIRG1, PDE7B, RIPK3, ESPL1, ALOX5, KHK, IRAG2, RAB27A, ZNF652, PAN2, LAG3, PLEK, MON2, RETNLB, CORO1A, NOD2, HLA-DMB, CCL18, FYCO1, KCNN4, PTBP3, NINJ1, FKBP4, FCGR2C, SOCS3, GPAT2, SIGLEC9, CSNK1E, GDAP2, NBAS, OSM, MCL1, SRGAP2B, SCUBE1, C3AR1, MSH5, APC2, NR4A3, TLR2, THEMIS2, SLC35F6, CRAT, STX11, CTSD, ADAMTS16, NTM, LIPH, COL15A1, TUBA1C, QTMAN, SMAGP, CLEC10A, NUPR1, CD80, GNS, TGFB1, C11orf96, KCNAB2, LTB, PLGRKT, ZNF703, MATN4, RPRD1B, NCF4, TASL, PTGS1, SLC38A12, DNMT3A, HPR, FAM167B, HCAR2, CD79B, PLAUR, INO80E, FCGR1A, WDFY4, HPS4, P3H1, ARL17B, SLC67A1, ZFHX3, LCP2, USP2, TGFBI, PSD4, NECAB3, SNX20, PGCKA1, TBCA, CD52, UCP2, CLEC2D, NELFCD, ZNF691, SLC29A1, MBOAT7, CSF2RB, PDGFB, TLR7, RNASE3, PRMT2IP, SLC9A8, TACC1, ARMC3, DNAH2, LFNG, NAB2, LST1, ROGDI, ATP6V0C, GTF2IRD2, CD200R1L, IL36R, ARHGAP30, TUBA4A, RPS10, EVA1A, CEBPB, TREML4, TDRD3, DCLRE1B, CLEC12A, NCKAP1L, IL33R, RUNX1, STAT5B, ANGPTL7, MYO1C, ADRB2, HCST, HPSE, HNRNPF, IER5, DENND4A, TBCD, SCMH1, ATP2C1, SCIMP, CD300LB, MIPOL1, HECTD1, PPP1R18, HK3, ABI3, GRIPAP1, MYO9B, RCAN1, LCK, IGSF6, SOX15, RAB25, IKZF1, GALNT12, KCTD12, GPR35, RBM47, ARL11, CCL7, DNPEP, SLAMF9, IER3, SLC36A2, SLC15A3, GUCA1A, DNMT3B, MIER1, ARID5A, ENO2, IL2RB, TPR, TSEN54, S100A8, LIMK1, ITGAE, GMIP, UBA7, TAFA1, GLG1, ITGAM, GAL3ST4, CCL3, CD209, STAB1, TMED7-TICAM2, CLEC4D, PLEKHG5, RPL35, PLCG2, HPN, LAIR1, B4GALNT1, TFE3, SLFN11, SLC35A1, LASP1, RPS6KB2, FGD2, CTSZ, BTK, BCL3, CHLSN, UGT1A9, GNB1, ARHGAP45, CAPG, HSF2BP, CARS1, DNASE1L3, RUBCNL, B3GALNT2, SMIM35, CYBB, SLC25A45, PLK3, GRAMD1A, VPREB3, NBEAL2, TSGA10IP, MARK2, BTBD10, RASAL3, TMC6, NCOA4, RGS10, NFKB2, R3HDM4, RHBDF2, STAT6, SLC8B1, CCRL2, TREML2, MICAL1, FBXW4, CCL2, TLR9, SNX14, VAMP8, MILR1, ROBO3, COL27A1, KCNA7, KCNK12, ICOSLG, BANK1, CD2BP2, TAF6L, SH2B2, ARHGEF10L, ELAC2, CD84, SPECC1, WNT11, DUOXA1, TIMD4, PIK3AP1, CD72, TICAM1, RCSD1, SIGLEC8, MBTPS1, TIFAB, EVI2A, PLOD1, RPL13A, FCGR3A, MMP9, CFAP74, LRP5, EMP3, FCHO2, SLC38A11, DYRK4, TMEM132A, FURIN, TNFRSF11A, CCL26, BST1, ZNF629, ARHGAP15, ELMO1, CLEC4C, HAAO, CAPN3, JADE2, FOLR2, LRRC28, ATF3, BLVRA, HMGA1, CH25H, FHOD1, PTPN2, LBX1, CEACAM1, SRGAP2, CD86, C1QC, BASP1, PLXNB2, AFG2A, LIF, SLA, SAP25, PLD3, MLXIPL, DENND1C, CARD9, NAA20, PML, MSR1, CCM2, PPFIA3, TEC, AMDHD2, ANG, CTSS, CD300C, RNASE6, OCSTAMP, ZC3H12A, CIART, EPSTI1, SP110, AP5Z1, AGMO, TGM2, RUNDC3A, SPIB, NFKBIE, CCL4, RILPL2, MAF, TNFRSF14, PLXDC2, IGLL1, FCGR2A, HPGDS, TEX10, ARL4C, PTAFR, GPR18, HK2, TMEM106A, TPM1, GTPBP1, SLC37A2, SLC25A10, CSK, LTC4S, EXTL2, RBM38, PYCARD, GPR157, SAPCD1, F11R, IL16, EMG1, LAPTM5, MYMK, CX3CR1, TEKTIP1, TRPV4, STAU2, SPI1, LRBA, ADAM15, BCL2L1, DOCK2, C5AR2, GPR183, SLCO4A1, UGT1A7, MAFF, ADGRE1, TLN2, CMKLR1, AKT1, GEMIN7, HAVCR2, SLC7A7, ADAM33, PSG4, MPEG1, PLA2G4D, STARD5, PKD1, NPL, PLCD1, PHF10, PAG1, MGME1, SPACA9, CD53, PSG2, SUSD3, TNS4, MYO7A, WAS, MMP12, OLFM4, PPP1R15A, DCAKD, RUNX3, CABLES1, RPS6KA1, IP6K3, TNFSF18, CCL3L3, OLFML3, LGALS3, TRAPPC14, PLEKHO2, TCN2, SLC11A1, LPAR5, TIPE2, FNDC3A, CD247, GABPB1, UNC93B1, CCL5, S100A9, LCP1, ARHGAP22, MS4A7, LSP1, P2RY12, ACCS, PCBD1, SERPINB8, CD74, PAOX, LGALS1, F9, MFSD12, P3H2, TTC7A, RAB3IL1, GPR34, SYK, SLC37A4, PIK3CG, UAP1L1, YPEL3, ETFA, SERPINE1, ARL17A, IREB2, KPTN, FMNL1, PIK3R5, ALOX5AP, TMEM107, CCND3, CCL22, HELZ, IL10RA, ADGRG1, NPNT, MKNK1, ERMAP, CSF1R, TFEC, PSG3, SIGLEC12, COL6A3, SLAMF1, GMFG, NAPSA, GLIPR1, ZMYND15, TRAF5, ATP6AP1, DNTTIP2, TGIF1, GRN, GSDMD, HELB, FCMR, GPR15LG, B4GALT1, DMRTB1, BCL7C, GPRC5C, PRKCD, SAT1, FBLIM1, FYB1, SKAP2, VSNL1, TRAF3IP3, EBNA1BP2, TMED7, CST7, RHBDD3, MLPH, ARL5C, PSG11, NUMB, IL6R, PLA2G2D, PACSIN2, COLGALT1, CSF3R, SIGLEC11, TXNIP, FCRL1, TPTEP2-CSNK1E, CCL15, CXCR3, SDHA, MADD, MYOM1, MAFB, BLNK, HMOX1, SEC11A, RTN4, IL12B, RNF216, ITGAL, CALB1, PSMD8, FAM110A, PLEKHO1, EFHD2, PTPRC, SSH2, FOCAD, COMP, SRGAP2C, RASA4B, HMGN3, AKAP13, DOK3, ABL2, PKIG, RGS1, GRHPR, CCR1, HSPA1B, ASGR2, INPP5D, TSLP, PTPN18, KLHL38, ITGAX, BBS9, MYLIP, HLA-DOB, SAMD4A, CXCR5, DTX4, EHD4, CSF2, OAS2, AGPAT1, IL1A, OSBPL9, SLFN13, CAMK1, IGLL5, CD101, APBB1IP, RASA4, RRAD, TNFRSF1B, CD33, IL1RN, IL15, BLVRB, GALNT11, FOXN3, FGGY, DOK1, TNFSF14, PTGER4, PCDHGB2, CCL4L2, CA9, CEACAM8, PIP5K1C, IRAK2, PLAC8, DNASE2, TRPV2, MED27, ZNF644, IFT43, CLN3, MAN2B1, EPS8, CNR2, HEXA, P2RY2, DUSP29, RIN3, SETD4, NPDC1, CASS4, MS4A4E, HCAR3, ALAS1, HRC, GUSB, TPRA1, TM6SF1, VSIG10L, ITGAV, SGK1, GNE, OSGIN1, SLC17A9, STON2, PLEKHM3, KLHDC8B, LPXN, CLEC7A, TBXAS1, FERMT3, GDF15, ALOX15, ATAT1, DOCK8, NLRP1, TAB3, SLC2A5, IL1B, ABHD14A, PTK2B, UNC13D, PCTP, C1orf56, CTSA, FES, TNS1, CLEC5A, CCL8, FMNL3, TRIM14, OASL, OPHN1, FCGR3B, NEURL1, SH2B3, C1RL, CACNA1S, DGKD, ADGRG5, IQSEC2, TUBB1, NFYA, MICAL3, CD83, IRF4, SLC2A9, TNFRSF8, M1AP, ABHD15, CD6, FAM81A, CYTH4, CD2, ADCY7, SLC16A3, GCNT1, CDS1, RPS9, ATP6V1F, HTRA2, FPR1, RTN1, SLC22A17, DGKZ, USP21, PSG1, APOBR, SFXN4, CFAP418, GPC2, SLC15A4, ZFYVE26, SLC30A6, CD180, IL17RA, IL1R2, PRG2, CKM, ICAM1, PARVG, LAT, PEPD, TOR4A, CXCL16, ZMYND10, PSMB8, PSG7, CCR2, RENBP, NLRP3, PMP22, SHISA5, PRKCH, XCR1, PLA2G15, ISCU, CD48, ILDR1, PHOSPHO2, SLC25A37, GATAD2A, KCNK6, AIM2, ASB10, CABIN1, SPHK2, LRRC25, TEP1, PSG5, ARHGAP17, KLRD1, OR5V1, EVL, FUNDC2, AASDH, TAGAP, SYNJ2BP, UGT1A10, PPP1R3B, RAPSN, LY9, LEKR1, TMEM52, ADCY3, VPS33B, F13A1, RPTOR, CRIP1, CANT1, TLR5, NFKBID, ARHGAP9, NUDT16, CCDC88B, EGR3, PTPRO, ENTPD7, ENTPD1, RHOBTB1, C19orf38, ORAI2, NOAZFP, CDK6, MARCHF1, CAPNS1, SLC38A7, CD36

Column: Table_2.XLSX-TableS2B-Unnamed_2
Caption: microglial genes, this time in the mouse “yellow” module (p = 2.28e-37; Supplementary Table **S2**)  Click here for additional data file
Genes (72): C1QB, HPGDS, CCL8, C1QA, TMEM119, LAG3, TREM2, FERMT3, CST7, HLA-DOB, PLD4, RNASE4, C3AR1, MPEG1, ITGAM, MMP12, UBA7, PTPN6, SKAP2, CSF3R, CXCL16, ITGAX, CD84, MYO1F, CLEC7A, SLC15A3, DOCK2, PLCG2, IKZF1, CMKLR1, LAIR1, MS4A7, C3, MAN2B1, PIK3CG, CD48, FCGR2C, CYBB, ST14, NFAM1, SLAMF9, FCGR2B, ITGB2, SELPLG, LAPTM5, LSP1, FCGR2A, CSF1, FCER1G, PLEK, SLC11A1, APBB1IP, CD86, ARHGAP45, CTSZ, CD37, UNC93B1, MLPH, CD300C, LY86, PTPRC, CAPG, IFI27L2, IP6K3, TRIM14, CD22, TYROBP, OAS2, CX3CR1, C1QC, CTSS, CD52

Column: Table_1.XLSX-TableS1B-Unnamed_2
Caption: all mutual comparisons, only three reached significance after adjusting for multiple comparisons (Supplementary Table **S1**)  Click here for additional data file
Genes (74): LCP1, SUSD3, LST1, FCGR3A, GPSM3, UNC93B1, KCTD12, LY86, TYROBP, VAV1, CMTM7, FPR1, GRN, CCR5, DOK1, IL10RA, MYO1F, HLA-DMB, SH3TC1, TRAF3IP3, ABI3, MAF, ARHGAP4, SLC2A5, FOLR2, ITGB2, RPS6KA1, PTPN18, SLA, MYO7A, TLR7, ZMYND15, CX3CR1, WDFY4, ADORA3, C3, TLR2, CD4, STAB1, CYBB, PLCG2, INPP5D, TBXAS1, RHBDF2, CYFIP1, GMFG, LAT2, ENTPD1, RCSD1, TAL1, CAPG, DOCK8, FCER1G, TREM2, RAC2, PLCB2, SLC7A7, MAN2B1, CMKLR1, SLCO2B1, SLC2A9, CD14, EBI3, SYK, VAMP8, HAVCR2, SLC15A3, C1QA, RGS10, TGFBI, PTPRC, TIPE2, LYN, CD33
